Source: Rummagene, which extracts columns of genes from supplementary tables. Genes are given as human symbols even where the study used another organism, and not in the table's order.

Genes (11): GRIN2A CD163 PTGS2 GAPDH GRIA3 GRIN2B GRIA2 GRIA4 GRIN1 GRIA1 GRID2
Column: 10571_2021_1110_MOESM1_ESM.docx-2-Encoding_Protein
Caption: Supplementary file1 (DOCX 53 KB)

Paper: PMC9418305
